Gene lists read by software from the paper's tables and supplementary files (Rummagene). Names were converted to human gene symbols, whatever the organism studied; row order is not kept.

Genes (14): ACTN1, ACTN2, GRB2, ITGB1, PACSIN3, PIK3R1, PRKCD, PRKCE, RACK1, SH3D19, SH3PXD2A, SRC, TGFBR2, YES1
Column: 3461.nxml--Gene_name
Caption: The interaction of ADAM12L with numerous receptors and intracellular signal mediators (listed in **Table 1**)  ADAM12L-interacting proteins used as input for STRING application (http://string-db.org)ACTN2ACTN1GRB2SRCYES1PIK3R1PRKCEPRKCDITGB1SH3PXD2APACSIN3SH3D19TGFBR2GNB2L1

Paper: PMC3431925
